Paper: PMC10087084
Gene lists read by software from the paper's tables and supplementary files (Rummagene). Names were converted to human gene symbols, whatever the organism studied; row order is not kept.

Column: fgene-14-1153585.nxml--Demethylase
Caption: miRNA expression regulations will help create treatments that are specifically aimed at osteoporosis (in **Table 3**)  miRNAs play a role in controlling the biochemical processes of bone developmentDKK1BMP2SOSTc-CblErk2Runx2BMPR1bMETTL4Smad9RANKL, PTENPTENRANKLRANK
Genes (6): RIOX1, KDM4B, JMJD7, KDM6B, JMJD1C, KDM8

Column: fgene-14-1153585.nxml--Target_genes
Genes (7): BMP2, METTL4, PTEN, TNFRSF11A, SOST, TNFSF11, DKK1
